Paper: PMC4727441
Source: Rummagene, which extracts columns of genes from supplementary tables. Genes are given as human symbols even where the study used another organism, and not in the table's order.

Column: v1.xml-Table_2-Gene_name
Genes (5): AIP, CDKN1B, GPR101, MEN1, PRKAR1A
